Gene lists read by software from the paper's tables and supplementary files (Rummagene). Names were converted to human gene symbols, whatever the organism studied; row order is not kept.

Genes (546): A2M, AASS, ABCC3, ABL1, ABTB3, ACTN1, ADA, ADAM12, ADAM8, ADAMTS1, ADAMTS3, ADCY7, ADD1, ADM, ADRA2A, AEBP1, AKAP12, AKAP6, AKNA, AKT3, ALDH3A1, ALDH3B2, ALOX5, AMH, AMMECR1, AMPD3, AMPH, ANTXR1, ANTXR2, ANXA1, ANXA2, ANXA3, ANXA5, APOD, ARHGAP30, ARHGEF6, ARL4C, ARNT2, ASMTL, ATP1B3, ATP8B2, AURKB, AVPR1A, AXL, B4GALT1, BAK1, BARD1, BAX, BCL2, BCL2A1, BCL2L12, BDH2, BEX2, BMP4, BMP7, BMPR1A, BRCA2, BTG2, C1QB, C1QC, C1R, C1S, C3, C7, CACNB2, CACYBP, CALR, CAPZA1, CASP2, CAT, CCL14, CCL2, CCNA2, CCNB1, CCND2, CCNF, CD38, CD68, CDC20, CDC25A, CDC25B, CDC25C, CDCA7, CDH11, CDH3, CDKN1C, CDKN2A, CDKN2B, CDO1, CENPA, CENPF, CHEK1, CHEK2, CHIT1, CIB2, CIMAP1B, CKMT1B, CKS1B, CKS2, CLDN10, CLEC10A, CLEC7A, CLIC4, CLSPN, CLU, CMTM3, CNKSR1, CNN1, CNR1, COL14A1, COL15A1, COL17A1, COL1A1, COL1A2, COL3A1, COL4A2, COL4A5, COL5A1, COL6A3, COMP, CORO1A, CPE, CRABP2, CRYAB, CSE1L, CTHRC1, CTSC, CTSS, CUX1, CXADR, CXCL1, CXCL14, CXCL16, CXCL6, CYBB, CYBRD1, CYCS, CYP1A1, DCLK1, DCN, DDR2, DGKA, DHCR24, DHTKD1, DLX4, DOCK11, DPP3, DPT, DSC2, DSG2, DTX3L, DYRK4, E2F1, EDN1, EDNRB, EFEMP1, EFNA4, EFNB3, EGFR, EGR1, EIF3L, ELF4, EML4, EMP3, ENDOG, ENOSF1, ENPP2, ENTPD1, EPHA1, EPO, ESD, ETS1, EZR, F2R, F3, FA2H, FABP3, FAM171A1, FBLN1, FBLN2, FBN1, FBXO5, FDXR, FGF2, FGFR1, FGFR2, FGR, FHL1, FIBIN, FMOD, FN1, FNBP1, FNDC5, FOS, FOXM1, FOXO4, FRMD3, FRZB, FSCN1, FZD3, GABARAPL1, GABBR1, GABRE, GABRP, GAD1, GBP5, GCLM, GFRA1, GGH, GGT5, GHR, GJB2, GJB6, GLIPR2, GM2A, GMFG, GMNN, GNAL, GNAO1, GNG2, GNG7, GNS, GPD2, GPRASP1, GPX2, GPX8, GRN, GSN, GSS, GSTA4, HCCS, HDAC1, HGF, HMGA1, HMGB2, HNMT, HOXD9, HRAS, HS6ST1, HSPB8, HTATIP2, HTRA1, HYAL2, ID2, IGF1, IGF2, IGFBP3, IGFBP5, IGFBP6, IL11RA, IL16, IL17B, IL17RB, IL18, IL1R1, IL2RB, IL32, IL33, IL4I1, IL6ST, IRAK1, IRF9, ISLR, ISOC1, ITGA1, ITGA2, ITGA5, ITGA7, ITGB4, ITGB6, ITGB8, ITPKB, ITPR1, ITPR3, ITSN1, JAZF1, JUN, JUND, KANK1, KCND3, KCNK1, KCNMB1, KIF11, KIF14, KIF20B, KIF23, KIF2C, KIFC1, KIR2DL4, KL, KLF9, KLHL3, KRT13, KRT14, KRT16, KYNU, LCK, LCN2, LDHA, LDHC, LDLRAP1, LEPROT, LRP1, LRRC17, LRRC2, LRRK2, LTB, LTF, LUM, LY75, LYN, LYZ, MALL, MAP3K3, MCAM, MCM2, MCM4, MEF2C, MET, MFGE8, MGST1, MICALL2, MIF, MITF, MMP10, MMP11, MMP12, MMP3, MMP7, MOXD1, MRAS, MRC1, MSH2, MT1F, MT1H, MTHFD1L, MYB, MYBL2, MYD88, MYLK, MYO5B, NASP, NEBL, NFATC1, NFIX, NGF, NLGN4X, NLRC5, NNMT, NOX4, NQO1, NR2F1, NRP2, NRXN2, NRXN3, NT5E, NUAK1, NUDT1, PALM, PAM, PARP1, PARP12, PARP14, PBX1, PCK2, PCNA, PCP4, PDCD10, PDCD4, PDE3A, PDGFC, PDGFRB, PDGFRL, PDLIM4, PEG3, PGM2L1, PHYH, PIGR, PKMYT1, PLA2R1, PLCL1, PLEKHG5, PLEKHO1, PLIN2, PLK1, POLD1, POSTN, PPM1K, PPM1M, PPP1CA, PPP1R12C, PPP1R14A, PPP1R14B, PPP1R9A, PPP2CB, PRELP, PRICKLE1, PRKAR1B, PRKCD, PRKDC, PRLR, PRNP, PROM1, PRSS23, PSMB9, PSME2, PTGER3, PTH1R, PTPN22, PTPN6, PTPRN2, QPCT, RAB34, RAB8B, RAC2, RAD54B, RAD54L, RANBP1, RASA3, RASSF5, RBL1, RBMS3, REEP4, RGN, RGS19, RHOB, RHOD, RNF213, RPS25, RPS6KA1, RPS6KA4, RUNX3, S100A4, SAA1, SAC3D1, SAMD9, SCD, SDC4, SEC23A, SEL1L3, SELENBP1, SEMA3B, SEMA7A, SERPINB2, SERPINF1, SERPING1, SETD7, SGCB, SGK1, SLAMF8, SLC16A2, SLC1A3, SLC22A23, SLC2A1, SLC40A1, SLC6A12, SLC7A5, SLCO2A1, SMAD4, SMARCA1, SMC6, SNCA, SOCS3, SOX9, SPARCL1, SPINT2, SPON1, SPON2, SPP1, SPRY2, SREBF1, SRF, SRGN, ST14, ST6GALNAC2, STAT5B, SULF2, SVEP1, SYK, SYNC, TAGLN, TAGLN2, TAP1, TAPBP, TBC1D2B, TBX2, TBX3, TCEA2, TCF7L2, TESC, TFCP2L1, TFPI, TFPI2, TFRC, TGFB3, TGFBR2, THBS2, THRB, TIE1, TIMP1, TIMP2, TJP2, TKT, TLE1, TMC6, TMEM200A, TMEM43, TMPRSS2, TMPRSS4, TNFAIP2, TNFRSF10B, TNFRSF12A, TNFRSF1B, TNFRSF25, TOPBP1, TP63, TPD52, TPI1, TPM1, TPM3, TPSAB1, TSPAN1, TSPAN7, TUBA1A, TUBA4A, TWIST1, TXNIP, TYMP, TYMS, UBE2C, UCHL5, UCP2, VAT1, VCAM1, VEGFC, VIM, VSNL1, VWCE, VWF, WWC1, YOD1, ZBTB4, ZCCHC24, ZEB2, ZMIZ1, ZYX
Column: 4971345.f1.doc-0-preferredName
Caption: Table S1 The full name of proteins in PPI network  Click here for additional data file

Paper: PMC9985510
